Source: Rummagene, which extracts columns of genes from supplementary tables. Genes are given as human symbols even where the study used another organism, and not in the table's order.

Genes (129): ANKLE1, APAF1, APEX1, ARAF, ASH2L, ATM, ATR, ATRX, AURKB, BARD1, BCL2, BLM, BPHL, BRCA1, BRCA2, BRIP1, CASP2, CBX3, CCNB1IP1, CDK1, CENPA, CHEK1, CHEK2, CNTD1, CREBBP, DCLRE1B, DDB1, DNA2, DUT, EIF4E2, EME1, ERCC1, ERCC4, ERCC5, ERCC6, ERCC8, EXO1, FAN1, FANCD2, FANCI, FANCM, FBXO45, GCNA, GEN1, HELQ, HOOK1, HUS1, HUWE1, ITGB1BP1, KAT5, KDM1A, KDM1B, KDM7A, KHDRBS2, KLF1, KMT2C, KSR1, LIG4, MAD2L1, MAPK1, MAPK7, MEGF10, MEI4, MGMT, MLH1, MLLT10, MRE11, MSH2, MSH4, MSH5, MSH6, MUS81, NAA25, NCAPD3, NTHL1, NUDT18, NUDT2, NUDT5, PARP1, PARP2, PIWIL1, PMS2, POLR1B, POLR2A, PRMT5, QKI, RAD1, RAD17, RAD50, RAD51, RAD51D, REC114, RECQL5, RERE, REV1, RHNO1, RMI1, RMI2, RNF212, RPA1, RPA2, RTEL1, RUVBL1, SEM1, SENP8, SFMBT2, SIRT1, SLX1A, SLX4, SMARCAL1, SMC5, SMC6, SMG1, SPO11, SPRTN, SUN2, TELO2, TP53, TP53BP1, TRIP13, UBE4B, UNC93A, UNG, VCP, WDR5, XPA, XPC, XRCC5, XRCC6
Column: iyab178.nxml--Ortholog
Caption: exchange of genetic information between maternal and paternal chromosomes, essential for accurate chromosome segregation (**Table 1**)  List of repair and recombination genes discussed in this chapterMGMTAURKBPOLR2AKDM1BASH2LATRATMBRCA1BRCA2BARD1CREBBPVCPMEGF10CASP2APAF1BCL2PUMA, NOXATP53CHD-3/4CHEK1CHEK2KU70KU80TELO2CtIPCNTD1NAA25ERCC8ERCC6FOXO1/FOXO3/FOXO4DDB1DNA2FANCJDOTL1REC114MEI4SEM1DUTSPRTNHUWE1FGFR1/FGFR3FGF17/FGF18/FGF8REREEME1ERCC1EXO1APEX1FAN1FANCD2FANCIFANCMFBXO45GCNAPIAS1/PIAS2/PIAS3GEN1QKINOTCH1/2/3CENPANCAPD3HELQEPAS1/HIF1ABLMMSH4THAPSLX4CBX3RAD17HSPA6 (HSP70)TP53BP1HUS1ITGB1BP1EIF4E2KDM7AKLF1KRIT1/CCM1KSR1ANKLE1CHD3/4LIG4RBL1/RBL2SFMBT2DUSP6/7MAD2L1KHDRBS2MAP kinase kinaseSETDB1/SETDB2MLH1MAPK1MAPK7MRE11DCLRE1BRAD1MSH2MSH5MSH6MUS81KAT5NBS1CDK1NUDT18NUDT5NUDT2NTHL1BPHLPARP1PARP2TRIP13MPK11/MPK14PMS2POLH (eta)POLK (kappa)POLQ (theta)PIWIL1PRMT5RAD50RAD51RAD54ARAFRECQL5REV1REV3L (zeta)RAD51DRAD51 paralogRMI1RMI2RNF113A/RNF113BRPA1RPA2POLR1BRTEL1RUVBL1SCC2STAG1/STAG3SETD1A/SETD1BKMT2CSUV39h1/SUV39h2/G9aSIRT1SLX1ASMC5SMC6SMG1SMARCAL1SPO11KDM1ASPAG4/SUN3/SUN5SWIMTOPO2TOPO3DCT/TYRUBE4BSENP8SUN2UNC93AUNGWDR5WERNERITCH/WWP1/WWP2XPAXPCERCC4ERCC5HEI10RNF212MLLT10RHINOHOOK1

Paper: PMC9097270
